Source: Rummagene, which extracts columns of genes from supplementary tables. Genes are given as human symbols even where the study used another organism, and not in the table's order.

Genes (13): TSPO SST PDE10A ITPRIP ATP5F1B GAPDH EIF4A2 NOS1 AIF1 PPP1R1B HMOX1 C3 IL6
Column: v1.xml-Table_1-Gene_Name

Paper: PMC12989172
